Paper: PMC12749960
Gene lists read by software from the paper's tables and supplementary files (Rummagene). Names were converted to human gene symbols, whatever the organism studied; row order is not kept.

Column: 41467_2025_66641_MOESM1_ESM.pdf-0-KCNK9
Genes (11): KCNK4 KCNK12 KCNK13 KCNK3 KCNK5 KCNK18 KCNK1 KCNK17 KCNK6 KCNK10 KCNK16

Column: 41467_2025_66641_MOESM1_ESM.pdf-1-GPR183SLC29A4LAMTOR2FASTKD2OR2H1TRPA1
Genes (17): KCNJ1 CATSPER4 TRPV5 KCNJ2 KCNJ5 CATSPER2 KCNJ4 KCNJ12 CATSPER3 KCNJ18 KCNJ16 KCNJ6 KCNJ9 KCNJ11 KCNJ8 TRPM1 CATSPER1

Column: 41467_2025_66641_MOESM4_ESM.xlsx-candidate_vgl-channels-top_human
Genes (343): CATSPER2 KCNK1 COX15 LRBA KCNJ18 KCNK10 CTSK RPTN TUBB MVP KCNQ1 PIP4K2B TRPV3 KIF23 KCND2 SCN9A SCN5A PTPN11 TRPM6 CCNK PMPCB PREPL SVEP1 TDP1 GATA3 MMP25 ABHD11 EML6 LSS METTL2B IFT88 ZNF721 KCNN2 ANKRD17 ANK1 ZNF629 PDK4 HSPD1 PUS1 KCNK17 CETN1 UTP18 DDX54 STRC TRPM8 HMCN2 PKD2L1 CYP2U1 KCNA2 KCNC3 TPCN1 CACNA1A RPS6KA3 KCNJ2 PTPRF MTG1 KCNN3 KCNJ8 CACNA1E STRA6 TRPM4 ANKRD16 ANKRD50 DNAH1 CNGA4 NOC3L KCNQ4 GNAO1 WRAP73 KCNJ9 SKP1 KCNK3 MCOLN3 JARID2 TEKT1 EXOC5 TRPV5 KCNH2 KCNG3 KCNN1 P4HB HCN4 KCNA10 KCNQ3 TRPC3 SCN4A MON1A TBC1D10B CACNA1C ANKRD44 PIKFYVE KCNG2 TMEM144 KCNK9 COL12A1 ANK2 KCNA7 LMBRD2 KCNC4 CPNE4 SLIT1 ANKHD1 SPDYE3 EXD2 NT5C3B KCNK12 PACS1 PTPRQ MOXD1 MCOLN1 ATP9B PKD2 ANKRD52 DEGS1 KCNQ5 SLC18A2 KCNK15 KCNG4 KCNK6 AQP10 GSPT2 SAR1A DDX3Y CNGA3 TUBGCP4 ITSN2 KCNK13 EDIL3 KCNN4 TTLL1 TMEM117 TRPC5 ACTR3B EFCAB6 KCNS1 KCNH1 TRPV2 PKD1L3 SLC35B2 MTM1 ABCC1 FBN2 HCN1 GGH ODAD2 HEXA G6PD SCN8A PCGF6 MCTP1 MACROD1 KCNK5 CAND1 PAXIP1 KCNJ13 HRH1 MAP3K11 KCNS2 ARFGEF2 TUBGCP6 KCNJ3 KCNT1 KCNV2 DNAH7 CYP4V2 RETSAT CALM1 ANKRD28 TNKS2 SCN7A TPCN2 SCN11A TRPC1 DAG1 TRPM7 DAW1 KCNA5 KCNJ16 TRPV6 KCNK18 KCNA6 TTN FBN1 COASY SPRYD3 NOTCH2 SPRR3 DHX57 CNGA2 MCOLN2 SPON1 CATSPER3 C2orf69 KCNJ15 TRPC4 KCNQ2 KCNB1 CPNE8 KCNIP4 ABCC4 VMO1 PI16 ANK3 CNGB3 ZDHHC14 NEK1 HCN2 KCNH5 WDR89 CLCN6 CACNA1D HMGCS2 CNGB1 TNKS NOTCH1 PDSS1 MRPL27 KCND1 MAP3K10 CUBN KCNK16 SYDE2 POC1A SCN1A CACNA1H TRPM2 KCNJ10 KCNA3 KCNJ1 ZMPSTE24 PAFAH1B1 KCNC2 TRPV1 TRPC6 HSD17B10 AIFM3 KCNC1 KCNF1 CATSPER1 PKD2L2 KCNK7 METAP2 MOSPD1 NSUN2 CATSPER4 USH2A PKD1L2 ATG4D ENGASE PPM1F HERC2 KCNH8 KCNS3 BEX1 AKR1A1 KCNB2 CACNA1G ESRP1 KCNK2 CCDC124 TRPA1 KCNJ14 CNGA1 LPA HCN3 TRPM1 KCNJ12 SMG9 GPR137 COL6A3 CACNA1I FEN1 KCNT2 KCNV1 CPSF3 BUB1 KCNK4 MALRD1 KCNJ11 TUBB4B UBA5 AMT KCNH6 UNG RHBDF1 TRPV4 AGBL3 LOXHD1 KCNJ6 KCNJ4 KCNH4 KCNU1 REV3L KCND3 CABP5 KCNA4 ACAT1 CACNA1S SCN10A CACNA1F FBN3 VPS52 COL4A5 KCNG1 GATB PKD1 SHOC2 ACSF2 SCN2A KCNH7 HARBI1 TRPC7 RYR1 KCNA1 NALCN LIAS SAR1B KCNMA1 ABCC3 SDK1 MRC1 RYR2 TRPM3 KCNH3 KCNJ5 MORN1 BBS5 ADCK5 ZNF208 TRPM5 ANO8 RYR3 EFHC1 LIG4 SCN3A INPP5E CACNA1B ANO10 MCAT SDK2 PKDREJ HMCN1 UBA6

Column: 41467_2025_66641_MOESM5_ESM.xlsx-Homo-expression-gene; 41467_2025_66641_MOESM5_ESM.xlsx-Homo-signature-gene
Genes (143): NALCN KCNQ3 KCNF1 TRPM7 KCNJ9 KCNK17 KCNJ18 KCNS3 KCNN4 TRPV6 KCNK9 KCNS2 PKDREJ TRPM8 KCND1 PKD2L2 KCNK13 KCND3 KCNN1 MCOLN2 SCN8A KCNH8 CACNA1H SCN10A SCN5A CACNA1E KCND2 KCNG4 HCN1 KCNQ1 CACNA1F TPCN2 KCNA4 TRPM2 MCOLN3 KCNC3 TRPV3 KCNS1 CACNA1S TRPM1 KCNH7 KCNK1 PKD2L1 TRPC7 TRPV5 HCN2 KCNK6 KCNH3 KCNA3 KCNT1 KCNB1 KCNU1 TRPC5 CACNA1I TPCN1 KCNC2 TRPC1 KCNA7 KCNQ2 KCNJ11 KCNJ8 TRPM4 KCNA5 KCNJ3 KCNMA1 KCNH2 KCNN2 CATSPER1 SCN11A KCNH5 KCNJ10 KCNG2 KCNJ12 SCN9A TRPM5 CNGA4 TRPV4 KCNJ13 CNGB1 KCNK18 KCNJ6 KCNC4 CACNA1B KCNK3 KCNK2 KCNG3 KCNQ5 CACNA1A CNGA3 KCNA6 TRPV1 TRPC3 KCNJ15 KCNG1 KCNH1 PKD1L3 CATSPER4 KCNK5 HCN3 KCNK12 CATSPER3 KCNH4 KCNN3 CNGA1 CATSPER2 KCNK15 TRPV2 KCNK4 PKD2 KCNJ14 TRPM6 KCNB2 KCNA1 KCNJ1 CNGB3 KCNT2 MCOLN1 KCNJ2 KCNK16 SCN3A SCN4A KCNJ5 CACNA1G KCNJ16 KCNQ4 KCNC1 KCNV2 KCNH6 KCNA2 TRPM3 KCNK10 KCNA10 TRPC6 KCNK7 SCN2A HCN4 CACNA1C CACNA1D KCNV1 TRPC4 SCN7A KCNJ4 SCN1A
